Gene lists read by software from the paper's tables and supplementary files (Rummagene). Names were converted to human gene symbols, whatever the organism studied; row order is not kept.

Genes (6): POLE COL11A1 DMPK SELENON CUL4B CASK
Column: main.nxml--Gene
Caption: but was identified by means of other testing initiated by the affected individual’s physician (**Table 3**)  “False negatives”: missed diagnosesCUL4BPOLECOL11A1CDNK2A/ CDNK2BCASKDMPKSEPN1

Genes (18): LRP2 SPAST EBF3 COL5A1 PLEKHA7 PIK3CD MYT1L TRIP12 MECP2 KDM5A UBE2A SMARCC2 TKT KYNU EP300 PURA PIGG PYCR1
Column: mmc4.xlsx-Sheet1-Unnamed_5
Caption: disease was established in 17 (55%) of these families by our multidisciplinary research team (**Table S4**)  Table S4. Siblings

Genes (111): EZH2 BCR ANK3 CLCN3 KCNT1 TAF1 PITPNM1 SOCS7 ACTR1A FXR1 TANC2 EVC TAF13 CEP350 CLTC TAF4 GPM6A EP400 PLXNC1 PTPRZ1 MED12 RECK BRD2 MACF1 HDAC5 KIF17 NCOR2 XPO7 CHD2 SLC35A2 KCNJ3 SPRY1 DOCK3 UBTF KCNB1 CUL9 MARK4 PLP2 IQGAP1 NYAP2 OGT NLGN4Y CUX1 GRIN2D SYNCRIP MAP4K4 PPM1A CMYA5 RAD23B CXCR2 SBF1 JMJD1C IL1RAPL1 TBCD NEDD4L INCENP BPTF MDGA2 AVPR1A KIF4A GDAP2 SMG1 GCC1 PCDH7 POLR1B TNFRSF13B TNFRSF13C USP7 PHF8 H1-2 NSUN2 ZNF711 NTRK2 HBP1 CA4 KANK3 ZNF148 CXXC5 CHST12 LZTR1 HUWE1 WIZ MBD6 JAK2 ZNF521 CHD1 PAWR LCP1 KIF2A LLGL1 PAPPA JARID2 AP4M1 SPEN PRRT2 ARID4B ADCY8 MAP3K4 SYP NCOA3 KCNMA1 GRID2 BCORL1 MID1 BRSK1 SLITRK5 HCFC1 SSBP3 RLIM IL12B PRR12
Column: mmc5.xlsx-Full_list-Unnamed_1
Caption: Variants in compelling research candidate genes were identified in 113 families (**Table S5**)  Table S5. CAUSES research variants

Genes (183): GABRB3 CAMK2B CREBBP KDM5A NEDD4L ABL1 PAK3 SYT1 MTHFS RAI1 KCNA2 KAT6A EDEM3 ERCC2 TRRAP GRIN1 CTCF CAMK2G ANKRD17 EDA CHD3 NRXN1 PPM1D ETV6 ALMS1 MN1 PTCH1 TRIO NR2F1 SCN8A POLR2A GLRX5 KDM5C EP300 CHD2 SYNGAP1 WNT10A DLL1 CERT1 SATB2 LRP2 TUBB4A GABBR2 ARID1B PURA PAFAH1B1 KAT6B TCF4 BRPF1 WDR26 TRIP12 KYNU CHD8 CTLA4 IQCE COL12A1 TBCK MED12 MAST1 AHDC1 HSD17B3 GNAO1 CBL PYCR1 FOXP1 SETD5 ASH1L FLNA ARID2 ZEB2 PHF6 KCNQ2 CWF19L1 SRCAP DYRK1A PTPN11 CIC KCNQ5 CRYBA2 BPTF SACS DLG4 PIK3R1 STAG1 TRAF7 TUBA1A DDX23 SMS VPS13B GNB1 TKT PLEKHA7 SMARCC2 BRD4 TSC2 KCNB1 COL5A1 NAA10 ABCB7 SMARCA2 SLC16A2 SRY ERCC8 SPG7 CASK MFRP TBR1 C2orf69 SOD1 RPS6KA3 DNMT3A CTNNB1 SETD1B GATAD2B MYT1L ADNP RRAS2 FOXG1 AUTS2 KMT2D CLTC SMARCB1 KMT5B KCNK9 NALCN CLCN4 PIGG H3-3A TANC2 SLC6A8 HNRNPU COL7A1 NEXMIF NKX2-1 ZFYVE26 NF1 JARID2 MPZL2 ACTB ANKRD11 DDX3X NEUROD2 TBL1XR1 BCL11B ACSL4 KDM6A WDR45 CNKSR2 NBEA SMC1A MEIS2 RYR1 CDK13 EBF3 KMT2C SKIC3 PIK3CA SPAST ASXL1 OPA1 SHANK3 SET GNAS MECP2 BRAF EHMT1 UBE2A ASXL3 SZT2 BCOR PIK3CD SUZ12 WAC REST PQBP1 STXBP1 PTEN ITPR1 CDH2 AP4B1 KIF1A FLG MSX1
Column: mmc1.xlsx-Sheet1-Unnamed_3
Caption: that were considered to be definitely causal of a genetic disease in the child (**Table S1**)  Table S1. CAUSES families with definitely or probably disease-causing variants

Paper: PMC9117924
